Paper: PMC7065264
Source: Rummagene, which extracts columns of genes from supplementary tables. Genes are given as human symbols even where the study used another organism, and not in the table's order.

Column: Data_Sheet_1.docx-0-Target_gene
Caption: genes were purchased from Sangon Biotech Co., Ltd. (Shanghai, China) and were provided in **Table S1**  Click here for additional data file
Genes (11): CCL2, CCN2, CD163, IL10, IL1B, IL6, MMP9, NOS2, TIMP1, TLR2, TLR4
